Gene lists read by software from the paper's tables and supplementary files (Rummagene). Names were converted to human gene symbols, whatever the organism studied; row order is not kept.

Genes (15): ADGRF3, ADGRV1, ADORA1, BRS3, DRD1, GAPDH, GIPR, GRM1, MEP1B, MUC13, OPRK1, OXTR, POLR2A, SCTR, SSTR2
Column: v1.xml-Table_1-Gene

Genes (13): ADGRF3, ADGRV1, ADORA1, BRS3, DRD1, GIPR, GRM1, MEP1B, MUC13, OPRK1, OXTR, SCTR, SSTR2
Column: v1.xml-Table_2-Unnamed_0; v1.xml-Table_3-Unnamed_0; v1.xml-Table_4-Gene

Paper: PMC3881364
